Gene lists read by software from the paper's tables and supplementary files (Rummagene). Names were converted to human gene symbols, whatever the organism studied; row order is not kept.

Genes (131): BCL6, AXIN1, AKT1, NTRK1, CBFB, PRKN, TRRAP, INSR, GATA1, CHD4, AR, PIK3R1, BLM, CHD2, POLD1, GLI1, FUBP1, H3C2, AMER1, PLCG2, GATA3, ARID2, RASA1, H3C8, PMS1, NRAS, MAP3K13, H3-3A, FOXO1, ARID1A, INPP4A, BCL2, AKT2, H3C4, STK40, PIK3CB, PRDM1, AURKA, NOTCH3, H2BC5, ATM, RUNX1T1, GNAS, FLT3, HGF, FYN, CBL, GSK3B, FOXL2, NTRK2, FOXP1, NOTCH2, CUL4B, FLT1, SNCAIP, GSTM1, ATRX, PPP2R1A, H3C6, ARID1B, CSF3R, BCOR, NUP93, PALB2, BTK, FLCN, NCOR1, ABL2, PTPRT, APC, BRCA1, FLT4, PTEN, ARAF, PREX2, MST1R, NTHL1, PIK3CA, BCL2L1, AXL, PIK3C2G, PRKAR1A, GREM1, PDGFRB, PPP2R2A, ALOX12B, DNMT3B, TCF3, GATA2, CARD11, H3C10, AKT3, NTRK3, PAK3, ATR, H3C1, H3C3, PAX5, NPM1, BARD1, GNA11, BRCA2, NSD1, PBRM1, BRAF, ASXL1, PIK3R2, ABL1, H3-5, BRIP1, PTCH1, PIK3CG, PRKDC, PMS2, POM121L12, PDGFRA, GALNT12, GRM3, H1-2, POLE, GNAQ, GSTT1, ALK, AURKB, TAF1, BRD4, TCF7L2, BAP1, GRIN2A, NEB, PTPRS
Column: 13000_2021_1083_MOESM1_ESM.xlsx-OncoScreen_520-Unnamed_0
Caption: A 57-year-old female patient with continuous coughing for **1**  Additional file 1. List of the 520 genes in the OncoScreen panel

Genes (131): CDKN2A, IRS2, SOX10, CDKN1C, CDK4, H3C12, H3C11, CCN6, VTCN1, LATS1, RAD51B, RAD51D, DOT1L, IGF2, CDK12, IKZF1, MYOD1, IL10, PDCD1LG2, ACVR1B, DICER1, RAD51C, HNF1A, CSF1R, CDKN1B, CCND2, CHD1, ERCC2, PHOX2B, HDAC2, RAD54L, HSD3B1, H3C13, CASP8, FGF7, CD79A, KMT2D, CREBBP, CDKN2B, CDKN2C, SDHAF2, RAF1, BBC3, RET, RAD52, FGF23, RAD50, CTLA4, RAD51, EWSR1, CDC73, KRAS, INPP4B, RBM10, PGR, HRAS, CENPA, KDM5A, CIC, RB1, KEAP1, KDM5C, JAK3, KDM6A, CDH1, IDH1, CD79B, PTPRD, MAGI2, CUL3, FGF6, APCDD1, RARA, RAC1, BCR, DNMT3A, CDKN1A, CCND3, DDR2, H3-3B, PDCD1, KDR, H3-4, HNF1B, JAK2, CRKL, SH2D1A, IDH2, H3C7, JUN, GNA13, CTCF, CEBPA, CDK8, PPM1D, BACH1, CHEK1, GATA4, IL7R, IRS1, RICTOR, KMT2A, CCND1, RIT1, DAXX, KMT2C, INHBA, TMEM127, TIPARP, CDK6, HLA-A, KIT, CHEK2, IKBKE, CRLF2, CD274, XIAP, RYBP, ROS1, RNF43, IRF4, CCNE1, CTNNB1, IGF1R, GATA6, PTPN11, KLF4, PRSS8, JAK1, GID4, RAB35
Column: 13000_2021_1083_MOESM1_ESM.xlsx-OncoScreen_520-Unnamed_1
Caption: A 57-year-old female patient with continuous coughing for **1**  Additional file 1. List of the 520 genes in the OncoScreen panel

Genes (131): FGF19, EZH2, ASXL2, FAT1, SMARCB1, SDHD, ERG, MAX, FGF4, MAP2K2, FH, FGFR2, ZRSR2, GABRA6, PIK3R3, NOTCH4, RPS6KB2, IFNGR1, ERCC4, LRP1B, PPP6C, CALR, TENT5C, E2F3, SF3B1, EMSY, SMAD2, SDHC, EPHB1, FANCD2, PARP2, ZNF217, ARFRP1, EPHA3, ESR1, FGF12, FANCL, CYLD, SOCS1, FBXW7, FANCE, NRG1, ERRFI1, MDC1, RHEB, MCL1, ARID5B, ERBB3, MST1, EP300, CD276, SLX4, FAT3, GPS2, EED, BCORL1, FGFR4, ABRAXAS1, ERBB4, SDHB, LMO1, XRCC3, FRS2, PAK5, MDM2, MDM4, ZNRF3, EPHA5, MAPK1, TRAF2, KLHL6, SDHA, EPCAM, PIM1, PAK1, QKI, RPTOR, YES1, SETD2, HSP90AA1, FANCI, FGF3, ICOSLG, ERBB2, FGF14, REL, SMO, KAT6A, SMARCA4, PARP3, EGFR, NEGR1, MAPK3, RUNX1, EGFL7, FANCC, PARP4, VEGFB, BMPR1A, FAS, FGFR3, TGFBR1, FANCG, VEGFC, RPS6KA4, KEL, FANCF, PIK3CD, DCUN1D1, FGFR1, EIF4A2, SMAD3, MAP2K1, EPHA7, BCL2L11, SHQ1, ANKRD11, MAP2K4, SMAD4, CRBN, ERCC1, YAP1, BIRC3, MAP3K1, CYP17A1, SH2B3, FANCA, LATS2, TET1, EIF1AX, ZFHX3
Column: 13000_2021_1083_MOESM1_ESM.xlsx-OncoScreen_520-Unnamed_2
Caption: A 57-year-old female patient with continuous coughing for **1**  Additional file 1. List of the 520 genes in the OncoScreen panel

Genes (126): STAT4, MITF, BTG1, SRC, NF1, SRSF2, NF2, PRKCI, PDPK1, NFKBIA, SMARCD1, RAD21, COP1, CHUK, TGFBR2, ELOC, HOXB13, PMAIP1, TACC3, SUZ12, CXCR4, SOX2, EPHA2, PDK1, RECQL4, MLH3, STAT3, TOP1, IRF2, LZTR1, ATF1, RANBP2, EIF4E, NOTCH1, INHA, U2AF1, BCL2L2, TOP2A, RHOA, PARP1, SOX17, DNMT1, TMPRSS2, TP53, SLIT2, VEGFA, NR4A3, CUL4A, H3C14, NFE2L2, MYCN, VHL, TERT, MSH3, MEN1, PTK2, TBX3, TSC1, MPL, MYCL, XPO1, FOXA1, SYK, BCL10, TNFSF11, WRN, PNRC1, ZNF703, PIK3C2B, CTNNA1, MYD88, MEF2B, XRCC2, MLH1, ADGRA2, MRE11, ACVR1, B2M, HDAC1, PIK3C3, SPTA1, TP63, ZBTB2, STK11, TSHR, MGA, HDAC4, FCGR2B, TSC2, ERCC5, SOX9, ID3, TNFRSF14, FGF10, STAT5B, AXIN2, DIS3, IGF1, NCOA3, TRAF7, SPOP, PLK2, MED12, MET, RPA1, MSH2, STAG2, NBN, STAT5A, MSH6, FANCM, MTOR, WT1, TNFAIP3, DNAJB1, SPEN, MAP3K14, MALT1, MYC, ERCC3, NKX3-1, TET2, NKX2-1, MUTYH, LYN, SUFU
Column: 13000_2021_1083_MOESM1_ESM.xlsx-OncoScreen_520-Unnamed_3
Caption: A 57-year-old female patient with continuous coughing for **1**  Additional file 1. List of the 520 genes in the OncoScreen panel

Paper: PMC7953741
